Gene lists read by software from the paper's tables and supplementary files (Rummagene). Names were converted to human gene symbols, whatever the organism studied; row order is not kept.

Genes (16): BACC1 CACNA1I CSF3 DIP2C DMD ELOVL4 GFRA1 IRX6 KATNAL2 LRP2 MAPDA NFIA PCDHGA8 TMEM8B TWIST1 ZNF236
Column: Data_Sheet_1.xlsx-Sup_Table_12-Permutation_no_8
Caption: al., 2008. Finally, a principle component analysis (PCA) of these data was performed (see **Supplementary Figure 1**)  Click here for additional data file

Genes (413): AAMP ABCA8 ABLIM2 ACBD5 ACER2 ACR ACSBG1 ACTL8 ADA ADRA2B AGBL4 AIG1 ALDH16A1 ANKRD35 ANKRD46 AOPEP AP3M1 ARFGEF1 ARFGEF3 ARHGEF10 ARHGEF4 ARL16 ARL4A ATAD2B ATP10D ATP2B4 ATP6V0D2 ATPAF1 ATXN1 B4GALT4 B9D1 BAALC BACC1 BAIAP2 BANP BBS9 BCKDHA BCL11A BHLHE40 BLID BLVRA BMP4 BMP8B BMPR1A BNIP3 BRME1 BST2 C12orf56 C1QA C1QTNF2 C4orf33 C8orf76 CA4 CACNA1I CACNB2 CADM2 CALCA CALY CARMIL1 CCDC148 CCDC33 CD40 CDK10 CDK12 CDK5R1 CEP164 CFAP144 CFAP157 CHGA CHST1 CIMAP1C CLDN9 CLEC4G CNOT6 CNTNAP4 COBL COL6A2 COL9A3 COMMD1 CPNE2 CPSF1 CRHR1 CRISP1 CRISPLD2 CROT CSF3 CSMD2 CSNK2A2 CTNNA2 CUL2 CUL4A CXCL2 CYB561 CYP26C1 DAB2IP DEFB136 DEPP1 DIP2C DMD DMKN DNAH12 DNAJC5B DNAJC5G DNLZ DOCK9 DOLPP1 DPYD DRD2 DSC3 DST DUSP14 EFNB2 EFR3B EIF2B2 EIF2S2 ELAPOR1 ELOVL4 ENGASE EPHX4 ETNK1 EXOSC2 EXT1 FAM174B FAM193A FAM78B FBLIM1 FCRL3 FEM1A FGF23 FGF7 FKBP2 FKBP5 FKBP9 FNDC4 FOXRED1 FRAS1 FXYD3 FZD8 FZR1 GABRG3 GAD2 GALR2 GFRA1 GLIS2 GLRX2 GNAO1 GNG12 GOSR2 GPX7 GRB10 GRHL3 GRIN2D GRM7 GSDMB GTPBP4 GTSE1 HAPLN3 HAPSTR1 HELLS HERC3 HES4 HEXIM2 HIVEP3 HLA-DQA1 HLF HNRNPD HOXA11 HOXB7 HOXC6 HPS4 HRH2 HS3ST5 ICAM4 IDH3A IGFBP3 IGSF9B IKZF5 IL12B IL19 IL22 INHBB INSM2 IRS2 IRX1 IRX6 ISM1 ISY1 JCAD KATNAL2 KCNB2 KCNJ12 KCNS3 KCTD3 KHDC1 KHSRP KIF16B KIF18A KIF9 KLHDC1 KLHDC4 KRTAP13-3 LAGE3 LAMA2 LAP3 LATS2 LHFPL6 LHX9 LILRA1 LNP1 LOC728743 LRP2 LRRC8B LRRK1 LRRTM2 LUC7L2 LY6D LY6E MACROD1 MAML3 MAN2A2 MANEA MAPDA MAPK15 MARCHF10 MBD1 MCRIP2 MESD MICA MICAL2 MIER2 MINDY4 MKLN1 MKX MMP9 MRAP MRPL37 MRPS11 MRPS7 MRRF MSX1 MTNR1A MTSS2 MUC1 MZF1 NALCN NCAM1 NDUFV1 NECAP2 NEUROD2 NF2 NFIA NLGN1 NLRP10 NMNAT1 NPDC1 NQO2 NRG2 NSFL1C NSUN3 NTNG1 NTRK3 ONECUT3 OR2L8 OSBPL1A OTUD6A OTULINL OXR1 P2RX4 PALM PANX2 PAOX PAPLN PARP10 PARP16 PAX9 PCDHGA8 PCGF3 PCLO PCYOX1 PDE2A PDE4DIP PDGFB PDZD4 PEX13 PEX5 PFN3 PGGT1B PHACTR1 PID1 PIGQ PKD1 PLCB1 PLCB3 PLEKHG1 PLPPR1 PLXNA2 PNLIP POM121 PPIA PPP1R9A PRDM11 PRKN PRR4 PRRT4 PRSS12 PTGES3 PTGFR PTPN21 PTPRR PUS10 QSOX1 RAB6B RAP1GAP RAP1GAP2 RASGEF1A RBM23 RBPMS RFX2 RGL3 RINL RNF157 ROPN1L ROR2 SAMD8 SANBR SARM1 SCMH1 SCO2 SDK2 SEC24A SERINC3 SETBP1 SFXN5 SGIP1 SH3RF2 SHISA6 SHROOM2 SLC17A6 SLC25A27 SLC27A1 SLCO3A1 SLCO5A1 SLFN5 SLIT2 SLN SMAGP SMARCAD1 SMCHD1 SNAPC1 SNAPC2 SNX29 SORCS3 SPNS2 SRGAP1 SRRM4 STARD5 STEAP3 STK35 STMN1 SYT6 TAC1 TACC1 TAS1R3 TAS2R20 TBR1 TBX15 TCP11L1 TDG TDRD3 TEAD3 THSD4 TICAM1 TMEM132D TMEM160 TMEM176B TMEM182 TMEM233 TMEM87A TMEM8B TNFRSF1B TNIP3 TPM3 TRIM45 TRIP13 TRNT1 TSEN15 TSHZ3 TTC1 TWIST1 UBAC2 UPK3A VDAC2 VEZT VWA5B1 WDR70 WIPI2 WNK2 XAF1 YIF1A YJU2 ZACN ZBTB16 ZBTB7C ZFAND3 ZNF124 ZNF169 ZNF236 ZNF410 ZNF589 ZNF593 ZNF606 ZNF608 ZRANB3
Column: Data_Sheet_1.xlsx-Sup_Table_12-Unnamed_45
Caption: al., 2008. Finally, a principle component analysis (PCA) of these data was performed (see **Supplementary Figure 1**)  Click here for additional data file

Genes (30): ALDH2 BLZF1 BRPF3 CNTN2 CSF3 DCLRE1C GAD2 GPR180 GRIK3 KCNK6 KCNQ4 KHDC1 LGI4 LIPT2 LRCH1 MYT1 NQO2 OSCP1 PCDHGC4 PDE7B PLXNA4 PTPRK RGS20 RHOT1 RPS24 SHCBP1 TMTC3 VGF WRAP53 ZNF629
Column: Data_Sheet_1.xlsx-Sup_Table_12-Permutation_no_9
Caption: al., 2008. Finally, a principle component analysis (PCA) of these data was performed (see **Supplementary Figure 1**)  Click here for additional data file

Genes (459): ABCB5 ABHD1 ABHD3 ABLIM2 ACAA2 ADAD1 ADAMTSL1 ADAT1 ADD2 ADGRL3 AFMID AHNAK ALDH2 ANG ANTXR1 AOC3 ARFRP1 ARHGAP24 ARHGEF4 ARL6IP4 ATL2 ATP4A ATRIP AVPR1A BAALC BAIAP2L1 BEND4 BLCAP BLOC1S3 BLZF1 BMERB1 BMF BNC2 BRDT BRPF3 BTRC C14orf39 C8orf34 CABLES2 CACNA1B CADM2 CAPN13 CARD9 CASKIN2 CCDC160 CCDC163 CCDC25 CCDC92 CCL16 CCL17 CD300LG CENPI CENPL CHCHD3 CHORDC1 CHRM5 CISD1 CITED1 CKAP5 CLDN4 CLRN1 CLYBL CMYA5 CNIH2 CNTFR CNTN2 CNTNAP2 COL19A1 COL1A1 COL20A1 COL4A6 COL9A1 CORO1C CP CPSF1 CRK CRNKL1 CRPPA CSF3 CSGALNACT1 CSNK2A2 CTBP2 CTNNBIP1 CTNND1 CTNND2 CUEDC1 CYP21A2 CYTH2 DAGLB DAPK2 DCBLD1 DCBLD2 DCLRE1C DDR1 DDX24 DENND2B DENND2C DEPDC4 DGKB DHH DLG3 DLX4 DNAH17 DNMBP DOCK7 DOCK9 DONSON DPYD DRC11 DUSP11 DUSP19 DZIP1 E2F3 EBF3 EDC3 EEPD1 EFR3B EGR3 EHBP1 EIF4E3 EIF4EBP2 ELAVL3 ELF2 ELP1 ENGASE ENKUR EPB41L4B EVI5 EXOC4 F2RL2 FAAP20 FAM174B FAM184A FAM81A FBN1 FBXO34 FERMT1 FERMT2 FGF1 FKBP14 FLRT2 FOXN3 FOXP2 GAB4 GAD1 GAD2 GADL1 GALNS GALNT13 GGT1 GLOD5 GP2 GPR156 GPR180 GPRC5C GPX7 GRHL2 GRIK3 GRM7 GTF2IRD1 H2AZ2 H4C11 H4C13 HAS1 HCFC2 HEATR6 HLA-DRB1 HMHB1 HOXA3 HOXD10 IFT122 IGSF9B IKZF2 IL20RA IL3 IL6ST IMPA2 INPP1 INTS4 IRS1 ITGB4 JAG1 JRK KCNJ16 KCNK6 KCNMA1 KCNQ2 KCNQ4 KCTD16 KCTD3 KDSR KHDC1 KIAA0319 KIFC1 KLC2 KLHL1 KLHL30 KRT18 KRT34 KRTAP13-3 KRTAP21-1 L3MBTL4 LARP1B LDB3 LEPR LGI4 LGR4 LHX2 LHX5 LIMD2 LIPF LIPT2 LIX1 LMAN1 LRATD2 LRCH1 LRFN5 LRP4 LRRC3B LRRC7 LRRK1 LYLDT1 LZTR1 MACROH2A2 MAGEB2 MAN2A2 MAP3K14 MAP6 MAST4 MCF2L MCHR1 MECOM MED9 METAP2 MFGE8 MIF4GD MMP7 MND1 MOGAT3 MORN5 MPHOSPH6 MPPED1 MPRIP MSH5 MSX2 MTHFD1L MTSS2 MYEF2 MYLK MYO1B MYO3A MYO7A MYT1 NCAPG2 NCOA6 NDST3 NDUFAF2 NEBL NEDD9 NEK11 NEURL2 NISCH NKD2 NOS1AP NOTCH4 NPB NQO2 NR2E1 NRIP3 NTF4 NTM NUDCD3 NUP98 NXNL2 NXPH1 OPRL1 OR13A1 OR51E1 OR8B12 OSCP1 OTUD7A PABIR2 PABIR3 PARD3B PCDH1 PCDH19 PCDHGA3 PCDHGA8 PCDHGC4 PCID2 PDCD6IP PDE1A PDE4DIP PDE7B PDE8B PDGFRL PELO PEX7 PHACTR1 PHACTR4 PIK3IP1 PKDREJ PKHD1 PLEKHH3 PLPP3 PLXNA4 PNLIP POGLUT3 PPFIBP1 PPM1G PPM1J PPP1R16B PRAM1 PRICKLE2 PRKX PRMT2 PRR19 PRSS12 PRSS16 PTHLH PTPN14 PTPN18 PTPRK PTPRU PXDN RAB1B RAB34 RAPGEF6 RASSF4 RBCK1 RECK REG4 RFC1 RFX5 RFX8 RFXAP RGS20 RHOBTB1 RHOT1 RIPK3 RNF135 RNF186 RNF213 ROBO2 ROBO4 RPH3AL RPL17 RPS24 RPS6KA5 RRP15 RUNX1T1 SAMD13 SANBR SCD5 SCN11A SCN8A SDF2L1 SDHA SELENOT SEMA3E SENP6 SGCD SH3TC2 SHBG SHCBP1 SHISA9 SLC16A10 SLC1A6 SLC22A15 SLC25A40 SLC26A9 SLC37A2 SLC44A2 SLC46A1 SLC6A17 SLIT1 SMTN SNX29 SOAT2 SORCS3 SOX3 SPATA24 SPSB1 SRP9 ST6GAL2 ST6GALNAC3 ST7 STARD8 STMN1 STOX1 SYNJ2 SYT8 TAF1A TAFA5 TAS1R1 TBL2 TBR1 TBX15 TCP10L TERT TET1 TGFBI THRA TMEM125 TMEM14A TMEM38A TMEM44 TMEM86A TMEM87A TMEM8B TMTC3 TNFRSF12A TNFRSF8 TNNI3K TNS3 TRIM15 TRIM39 TSEN54 TSLIG3B TTC23L TTLL5 UBE2D4 UBXN7 UGT1A6 UIMC1 UNC13C UPF2 UST VAC14 VENTX VGF VHLL VTA1 VWA1 WDR13 WDR33 WDR91 WRAP53 XKR6 ZBED4 ZBTB46 ZC3H18 ZDHHC11 ZFHX4 ZIM3 ZNF317 ZNF331 ZNF334 ZNF362 ZNF415 ZNF558 ZNF623 ZNF629 ZNF684 ZNF689 ZNF749 ZNF778 ZNF80 ZWINT
Column: Data_Sheet_1.xlsx-Sup_Table_12-Unnamed_51
Caption: al., 2008. Finally, a principle component analysis (PCA) of these data was performed (see **Supplementary Figure 1**)  Click here for additional data file

Genes (27): ADPRHL1 CCDC71 CHST9 CP DCBLD2 DEFB128 DHX15 EFCAB10 FCAR GATAD2B HS6ST3 HYI IGFALS LEPR MSH5 PAX7 PRRT3 PRSS35 SCAMP2 SETD1B SPRED2 TMEM8B TNXB TRPV1 TUBB TXNDC12 WRAP53
Column: Data_Sheet_1.xlsx-Sup_Table_12-Permutation_no_10
Caption: al., 2008. Finally, a principle component analysis (PCA) of these data was performed (see **Supplementary Figure 1**)  Click here for additional data file

Genes (469): ABCB9 ABCG1 ACTL6B ACVR2B ADPGK ADPRHL1 AFF4 AGBL4 AGPAT5 AGTRAP AHSA1 AKAP9 AKNA AMD1 ANO2 ANO6 ANXA4 AOC2 AP4S1 APBB2 ARF1 ARHGEF10 ARHGEF17 ARL6 ARPC1B ASPHD1 ASPM ASTL ATMIN ATP13A5 ATP1A2 ATP9A AUP1 BAALC BCL9L BICD2 BLID BTBD7 BTN1A1 C10orf71 C11orf16 C16orf89 C1QTNF7 C1R C1orf87 C1orf94 C22orf39 C2orf15 C5orf22 C8A CACHD1 CACNA1A CACNA2D1 CANX CASP8 CBLB CCDC157 CCDC42 CCDC69 CCDC71 CCNG2 CCNO CCR4 CD1C CD2 CD247 CD300LG CD47 CDC42BPG CDH1 CDH17 CFAP263 CHD5 CHGA CHMP4A CHST9 CLASP2 CLRN1 CNR1 CNST COL16A1 COL19A1 COPS7B CP CPNE3 CREB5 CRPPA CSGALNACT2 CUX2 CXCL12 CYB5R2 CYP1B1 CYTH4 DCAF1 DCAF4L1 DCBLD2 DDC DDX25 DDX54 DEFB128 DHDDS DHX15 DIAPH3 DLG2 DLGAP1 DLST DLX4 DNAH12 DNAH17 DNAI2 DNAJB5 DNAJC22 DNAJC5B DNAJC8 DPPA5 DPYSL3 DSC3 DVL3 ECHDC1 EFCAB10 EFNA2 EHHADH EID1 EIF3F EIF4G2 ENGASE EPHA10 EPHA8 EPN1 EPPK1 EXD3 EZHIP FAM133B FAM135B FANCD2 FBLIM1 FBXO34 FCAR FGF19 FMO1 FOXN3 FSCN1 G0S2 GABRA1 GALNT4 GANAB GATAD2B GBX2 GC GHITM GLIS2 GNPAT GP2 GPR173 GPRIN2 GPX3 GPX7 GRAMD2B GRIP2 GTF2E2 HCN2 HERC4 HEXB HNRNPA2B1 HOXB1 HOXB2 HS6ST3 HSP90AA1 HSPA2 HSPA8 HTR2A HTR4 HYI IFITM5 IFT25 IGFALS IL11 INSM2 INTS7 IQCF5 IQSEC3 ISLR2 IWS1 JRK KCNE1 KCNIP3 KCNJ6 KCNJ9 KHDRBS2 KIF21B LEPR LILRA2 LMCD1 LPCAT1 LRP3 LRRC10B LRRC36 LRRTM4 LYPD1 LYSMD1 MAGIX MAML1 MAN2A1 MAP1S MAP2K1 MAPK13 MAPK8 MAPKAP1 MAPRE2 MARCHF10 MAT2B MBD1 MBNL2 MCL1 MCM10 MCM4 MGAT1 MICAL1 MIEN1 MKI67 MMADHC MN1 MOV10L1 MPPED2 MRFAP1 MSH5 MSR1 MTHFD1L MTUS1 MTUS2 MTX3 MYLK MYORG NCOA5 NDFIP2 NF1 NFIB NFU1 NIT1 NMNAT3 NOL10 NOP56 NOX1 NR2E3 NRBP1 NTRK2 NUDT19 NUMA1 NUTF2 NXNL2 OAZ2 ONECUT2 OPRM1 OR10X1 OR1C1 OR56A1 OTOP3 OXA1L OXR1 PALM PAPOLA PAX7 PCDHA9 PCDHB10 PCDHGB2 PDE1A PHF21A PIP5K1C PKIG PLA2G15 PLCE1 PLEKHB2 PMP22 POTEF PPAN-P2RY11 PPARD PPP2R1B PPP2R2C PPP2R5C PRDX3 PRKAG1 PRKCB PRMT2 PRPSAP2 PRR18 PRRT3 PRSS35 PRTFDC1 PSG8 PSMA7 PSMB1 PSMB2 PSMD11 PSMD13 PTH2R PTP4A3 PTPRF PTPRK PXN PYM1 QPCT QPRT QRSL1 RAB21 RAC1 RAC2 RASL12 RBM18 RBM4B REM2 RFXANK RGS9BP RHBDL3 RIBC1 RIPK3 RIT1 RNF13 RNF130 RNF222 RNFT2 RNPS1 RO60 RPH3AL RPN1 RPS24 S100B SAXO5 SBDS SCAMP2 SCGB1D1 SCN1B SCN8A SDF2 SDHB SELPLG SEMA5B SEMA6B SERINC3 SERP2 SERPINB6 SETBP1 SETD1B SGCD SH2D4A SH2D4B SH3BGRL3 SH3RF3 SH3TC1 SIM2 SIN3B SLC10A7 SLC25A28 SLC2A3 SLC2A5 SLC36A4 SLC38A1 SLC4A4 SLC5A11 SLITRK2 SMS SNX16 SON SPPL2B SPRED2 SPTLC2 SRD5A2 SRP9 SRPRA SSB ST6GAL2 STK25 SULF1 SUSD4 TACC1 TACR2 TAF1B TANK TARDBP TCF4 TEAD2 TECR TEDC1 TERF1 TFPI TGIF2 TIAM2 TIGD4 TIRAP TLL2 TM7SF3 TM9SF2 TMBIM6 TMEM121 TMEM163 TMEM185A TMEM214 TMEM50A TMEM71 TMEM8B TMEM92 TMPRSS3 TNFRSF1B TNIP3 TNPO1 TNXB TPM3 TREH TRIM45 TRPM8 TRPV1 TSSK3 TSSK6 TTC9 TTK TTLL6 TUBA1A TUBA1C TUBB TUBE1 TULP2 TXNDC12 TYW3 UBE2H UBE2J2 UBOX5 UBXN8 UCP2 URB1 URM1 UTP23 VAPA VDAC1 VDAC2 VDAC3 VEZF1 VGLL3 VGLL4 VWA1 VWA5B1 WASHC2C WDFY4 WDR6 WDR82 WHR1 WNT4 WRAP53 WRNIP1 WT1 YIPF5 YWHAQ ZBTB1 ZC3H13 ZC3H7B ZDHHC21 ZDHHC3 ZEB2 ZFP64 ZIC1 ZMYND15 ZNF121 ZNF138 ZNF24 ZNF365 ZNF619 ZNF771 ZNF777 ZNF821 ZSCAN23 ZW10
Column: Data_Sheet_1.xlsx-Sup_Table_12-Unnamed_57
Caption: al., 2008. Finally, a principle component analysis (PCA) of these data was performed (see **Supplementary Figure 1**)  Click here for additional data file

Genes (30): ASCC2 ELAVL1 GRB2 H1-0 HAUS6 HSPG2 IFRD2 ITPK1 KCNMA1 MANEA MARCHF2 MXI1 NEDD4L NRF1 NSUN4 PAK1 RADIL SPATA1 TLR5 TP53 TRAPPC3 TRIM23 TSPAN10 VWA1 WDTC1 WTAP XRCC5 YBX1 ZBTB46 ZFHX3
Column: Data_Sheet_1.xlsx-Sup_Table_14-Keypathwayminer_output_for_permutation_no_1
Caption: al., 2008. Finally, a principle component analysis (PCA) of these data was performed (see **Supplementary Figure 1**)  Click here for additional data file

Genes (541): ABLIM2 ACSBG1 ACTN2 ADAM11 ADAM33 ADAMTSL4 ADD2 AFAP1L2 AGAP1 AGRN AHDC1 AHNAK AHR AKT1 ALDH3B1 ANAPC1 ANK1 ANKRD13D ANKRD23 ANKRD27 ANKS1B ANXA11 AP2A1 AP2A2 APAF1 APP AQP1 ARFIP2 ARHGEF10 ARHGEF3 ARHGEF7 ARL4D ARMC6 ASCC2 ASPSCR1 ASXL1 ATG16L1 ATG2A ATG4B ATP2B4 ATP5MC2 ATP6V1G2 ATXN7 BAG3 BCAP31 BCAR1 BCL2L1 BCL6 BHLHE40 BIK BNIP3L BNIPL BRD4 BSCL2 BTBD2 BTF3 BTRC C1orf105 C6orf136 C9orf78 CAMK2B CAPNS2 CAPZB CARD8 CARMIL1 CASKIN1 CAST CAV2 CCDC88C CCDC92 CCNL2 CD27 CD3E CD4 CD44 CDCA7L CDK4 CEP250 CEP55 CEP70 CEPT1 CFAP298 CHAF1A CHORDC1 CHPF CHRM3 CIZ1 CKLF CLSTN2 CMTM6 CMYA5 CNOT3 CNOT6L CNP CNPY2 CNTNAP1 COL9A2 COPE COPS9 COX11 COXFA4L2 CPLX2 CRYAA CSNK1G2 CTBP2 CTNNA2 CTTN CUL4A CX3CL1 CXCL12 CYP20A1 CYP2C9 DAP DAZAP2 DCAF12 DCAF6 DCC DCLK1 DCX DES DHX30 DHX38 DNAJC7 DNM1 DNMT3A DUSP4 DVL1 ECSIT EEFSEC EHMT1 EIF1B EIF2AK1 EIF3B EIF4E2 EIF4E3 EIF4G1 ELP1 EME1 ENKUR EPB41 EPB42 ERBB3 ERCC2 ETV5 ETV6 F3 FAU FBXO15 FGF1 FHL2 FKBP1A FKBP2 FKBP8 FLCN FLNA FLNC FSD1L FXYD3 GABPB1 GAL3ST1 GBA2 GCAT GFI1B GFUS GLRX5 GMDS GNA12 GNAS GNAZ GNPAT GPATCH4 GPR180 GPR78 GPS2 GPSM1 GRB7 GRIK3 GRIN2A GTF2IRD2 GTPBP3 GUK1 GYPC H1-0 H2AC4 H3-3A HAAO HADHB HAUS6 HAX1 HBE1 HDAC11 HDAC9 HDGF HEMK2 HERC4 HIPK3 HK1 HMGA2 HNRNPUL1 HOXA10 HOXC6 HOXD12 HSP90B1 HSPD1 HSPG2 HSPH1 HYCC2 IFNAR1 IFRD2 IGF2BP1 IGF2BP2 IL15RA IL7 INCA1 INO80C INO80D INPPL1 INTS10 INTS4 IRAK2 IRF2 IRF2BP2 IRS4 ITGA4 ITPK1 KCNC3 KCND2 KCNH2 KCNJ10 KCNJ12 KCNJ2 KCNMA1 KDM2B KIF22 KIF5B KIF5C KLC2 KLK10 LAMA4 LAMB1 LARP1B LARP4 LENG8 LEPR LGALS2 LIN7B LIN9 LMF1 LMNA LMO4 LOXL4 LRPPRC LYL1 LYPLA2 LYZL4 MACF1 MAD2L2 MAFF MAFK MAG MAML1 MAML3 MAN1B1 MAN2A2 MANEA MAP2K3 MAP2K7 MAP3K8 MAP7D2 MAPK12 MAPK1IP1L MAPK6 MAPT MARCHF2 MATN4 MAVS MBNL1 MCAT MCOLN1 MDK MEF2A MEPCE MGAT1 MGAT5B MOGS MORN1 MRAP2 MRPL37 MRPS31 MRPS5 MTHFD1L MTHFSD MTMR4 MTSS1 MXI1 MYLK NAP1L1 NASP NCAPH2 NCOR1 NDUFA7 NDUFA8 NECAP2 NEDD4L NEK11 NF1 NFASC NIPSNAP1 NKAPD1 NOL7 NOP14 NOS3 NR4A2 NRF1 NRIP1 NRTN NRXN1 NTF4 NUP133 NUSAP1 OBSCN ODAD4 ODC1 OPA3 OPRD1 OTUD6B P2RX4 PA2G4 PABIR2 PACRG PAK1 PARD3 PBX1 PC PDZK1 PHF20L1 PHLDB2 PICK1 PIK3R2 PINX1 PIP4K2C PIP5K1B PKD1 PKN1 PLA2G6 PLAAT1 PLD2 PLEK2 PLEKHA8 PLOD1 PNKD POLD3 POPDC1 PORCN PPAN PPDPF PPP1R13B PPP3CA PQBP1 PRDM2 PRKG2 PRLHR PRMT3 PROX1 PRPS1 PRPSAP2 PRRT2 PSMF1 PTAFR PTBP2 PTMA PTMS PTN PTPN14 PTPRC PTPRG PVR PXDN PYGL RAB1B RAB24 RAB25 RAB40B RADIL RAP1GAP RARA RAVER1 RBMS1 RBP3 RBPJ RCC2 RCL1 RCOR3 RER1 RERE RGL1 RGS10 RGS12 RNF126 RPH3A RPL10A RPL13 RPL14 RPL17 RPL37A RPL3L RPL9 RPS18 RPS2 RPS21 RPS24 RPS28 RPS3A RPS6KA2 RUNDC3A RXRG SACS SAT2 SCNN1A SDC4 SDF2L1 SEC14L1 SEC22B SETD5 SFPQ SGF29 SH3PXD2A SHBG SHFL SIAH2 SINHCAF SIRT3 SLC1A5 SLC30A4 SLC41A3 SLC66A1 SLFN5 SLTM SMU1 SNAPC1 SOAT2 SOBP SORBS3 SOX13 SP2 SPAG8 SPARC SPATA1 SPATS1 SPCS2 SPNS1 SREBF1 SSBP3 STAG1 STRN3 SUMO2 SYNE1 TAL1 TAX1BP3 TBC1D17 TBL3 TBPL1 TBXA2R TEC TESC TFAP2A TFDP1 TFF1 THNSL1 THRAP3 THRB THTPA TIA1 TICAM1 TIMM8B TIPARP TIRAP TLR5 TLR6 TMEM135 TMEM267 TMEM44 TMEM63A TNRC18 TNS1 TP53 TPD52L3 TPM1 TRAK2 TRAPPC3 TRIM23 TRIM9 TRPT1 TSEN2 TSHR TSPAN10 TTF1 TTK TUBB TUBB2A TXNRD2 U2AF1 UBA5 UBA52 UBE2C UBE2H UBE2I UBE2M UBE2O UBE2V1 UNC45A VAMP8 VCF1 VEPH1 VWA1 WASHC2C WDFY2 WDR18 WDR33 WDTC1 WIPI2 WNK4 WNT1 WNT4 WRNIP1 XRCC5 YBX1 YPEL3 ZBTB3 ZBTB9 ZFHX3 ZFPM1 ZNF239 ZNF250 ZNF365 ZNF385A ZNF438 ZNF461 ZNF574 ZNF582 ZNF692
Column: Data_Sheet_1.xlsx-Sup_Table_14-Unnamed_3
Caption: al., 2008. Finally, a principle component analysis (PCA) of these data was performed (see **Supplementary Figure 1**)  Click here for additional data file

Genes (22): APP BLZF1 CMTM3 EIF5A FGFR2 GCAT GNB3 GSK3B HECW2 HNRNPA2B1 ITCH NTM ODF2L PPP2R2D PRDM16 RAI1 SMAD3 SPON1 TARS2 TTC23 UBD ZNF839
Column: Data_Sheet_1.xlsx-Sup_Table_14-Keypathwayminer_output_for_permutation_no_2
Caption: al., 2008. Finally, a principle component analysis (PCA) of these data was performed (see **Supplementary Figure 1**)  Click here for additional data file

Genes (162): ACP5 ACR ADH5 ADRM1 AFAP1L2 AGPAT1 AKTIP APP ARMCX3 ASPM BAX BAZ1B BDNF BMX BTBD7 CALCOCO1 CAMK2A CASP4 CBX5 CCDC127 CCR4 CDK4 CENPT CPLX2 CRYZ CSMD2 DCAF8 DCLK1 DENND2B DHDDS DIP2A DNM1 DNMT3B DUSP11 EHHADH EIF4E2 EIF5 ENTREP3 EPOR ERC1 ERICH1 ESR1 EVI5 FAF1 FLYWCH2 FPGT GGA1 GPSM1 GRIN2B HMBOX1 HMGA1 HSPA2 IGFBP2 IKZF1 IL12A INO80 INO80B INTS6 IRF3 IRS1 ITGA2B ITGB3 JAM3 JHY KATNIP KIF26A KLF11 KLK1 L3MBTL4 LARP6 LFNG LRRC7 LTK LY86 MAFG MAP2 MAPK9 MAVS MED16 MEGF8 MEIS1 MERTK MESP1 MIER1 MTHFD1L MYL6B NAALADL2 NANP NCAM1 NECTIN1 NEDD4L NFE2L3 NGB NLRP7 NRF1 NTRK1 NTRK2 ORAI1 PARD3 PBX1 PDE4D PDLIM1 PER1 PI4K2A PLCG1 PLXNB1 POLD1 POMC POU4F1 PPM1G PPRC1 PRKCG PTPN20 PTPRF PVR QPRT RAB3C RAB6B RASSF9 RBM4B RBMS1 RGS17 RIMS1 RING1 RNF208 RNF24 RUNX2 SARM1 SERPINA5 SF3B3 SIRT5 SLC36A4 SLC6A4 SORBS1 SPG7 STX1A SUFU SYT17 TCP1 TFPI TMEM39A TNRC6A TRAPPC3 TRIP13 TTLL6 TUBG1 TWIST1 TXNDC11 TXNDC5 UBE2J2 UBE2V1 UBE3C UBQLN1 UCHL5 USP12 USP37 VAC14 WDSUB1 WDTC1 YIPF3 ZNF551 ZSCAN18
Column: Data_Sheet_1.xlsx-Sup_Table_14-Unnamed_17
Caption: al., 2008. Finally, a principle component analysis (PCA) of these data was performed (see **Supplementary Figure 1**)  Click here for additional data file

Genes (12): CRHR1 CROCC DST FGF1 GRB2 GRIK2 KCNK9 PRKAA1 SHANK2 SNRPE SRPK1 YWHAB
Column: Data_Sheet_1.xlsx-Sup_Table_14-Keypathwayminer_output_for_permutation_no_4
Caption: al., 2008. Finally, a principle component analysis (PCA) of these data was performed (see **Supplementary Figure 1**)  Click here for additional data file

Genes (118): ABCA3 ABCF2 ABR AGFG2 ANKS1B APP AR ARF1 ARPC1B ATG16L1 BCOR BMERB1 C1orf87 CBY1 CCDC57 CCL26 CCT3 CDC20B CDK4 CDYL COL4A6 CRHR1 CROCC CTU1 DIP2A DNM3 DRD2 DST EPB41L2 ERBB2 FBXL22 FBXL7 FILIP1 FKBP5 FKBP9 FKBPL FLNA FXN GFAP GNAS GRIK2 GRM7 GUCY1B1 GXYLT1 HDAC7 HS3ST1 HYLS1 IL33R KLHDC4 KLHL27 LARP6 LFNG LIMD1 LMAN1 LSM3 MACROD2 MAD1L1 MAGI1 MAST2 MAVS MCC MCFD2 METTL1 MLH3 MLLT1 MORC4 MTUS2 NEDD9 NET1 NRF1 NUCB1 OBSCN OLA1 PAFAH1B3 PAX3 PCGF3 PCK2 PDE1A PFKFB2 PHF20L1 PIAS1 PIP5K1A PKD1 PLAAT4 POLR1A PPM1F PRKAA1 PTPN20 PVR RAPGEF1 RASGRP2 RBPMS RD3 RDX RER1 RREB1 RUNX1 SDHD SH3TC2 SHC4 SIN3B SNRPE SSTR5 TCF19 TERF1 TRDMT1 TRMT2A TSSK6 TTN WDR33 WNT5A YIPF5 ZC3H18 ZNF365 ZNF415 ZNF518B ZNF599 ZWINT
Column: Data_Sheet_1.xlsx-Sup_Table_14-Unnamed_23
Caption: al., 2008. Finally, a principle component analysis (PCA) of these data was performed (see **Supplementary Figure 1**)  Click here for additional data file

Genes (21): APP CBFA2T2 CDC37 CDKN1A CHRNA2 EBF4 EGR1 FBXW4 HSPA4 IRF2 LYRM2 NRF1 PRKCSH SKP2 SMARCA4 TLE4 UFD1 XPO7 ZNF2 ZNF473 ZNF569
Column: Data_Sheet_1.xlsx-Sup_Table_14-Keypathwayminer_output_for_permutation_no_5
Caption: al., 2008. Finally, a principle component analysis (PCA) of these data was performed (see **Supplementary Figure 1**)  Click here for additional data file

Genes (373): ABCC1 ABLIM1 ACACA ACACB ACOXL ACSBG1 ACTR3B ADAD2 ADAM15 ADAMTSL4 ADAT2 AMMECR1 ANKFY1 AP1B1 AP2A2 APBB3 APOO APP ARFRP1 ARHGEF18 ARIH2 ARL5A ARRB1 ATF3 ATF4 ATP11A ATP2A2 BANF1 BBS12 BBS7 BCKDHA BCL2L12 BCL6B BDH1 BMP8B CACNA1B CALCR CAND1 CARD9 CBFA2T2 CBLB CBR1 CBX4 CC2D1A CCL26 CCT2 CD34 CD4 CDK10 CDK2 CDKN1A CDYL CFL1 CHM CIC CLCN5 CLEC4G CLK3 CNPY2 COG1 COQ10B COQ6 CPNE2 CPVL CREM CSDE1 CTSZ CUEDC2 CUL1 CUL2 CYBA CYTH1 DBR1 DCAF1 DCAF15 DDA1 DDX27 DDX31 DHX30 DIS3L2 DMD DNAJC9 DNASE2 DNM3 DNMT3B DPYSL5 DRAP1 DUSP10 DYNLT1 EBF4 EBNA1BP2 EEF1A2 EFNB1 ELAC2 ELK3 ELL EML4 EMP3 ENTPD2 EPB41L2 EPB42 EPHA10 EPM2A ERICH1 ERMN ERO1B ESD EVC2 EWSR1 F7 FAF1 FAS FBXL18 FBXL20 FBXO46 FBXO6 FBXW4 FHL2 FHL3 FIG4 FITM1 FKBP9 FKBPL FMNL2 FNBP1 FUCA2 FXR2 GABARAP GART GBA2 GNG12 GNG5 GNRH2 GOLM1 GON4L GOSR2 GOT2 GPATCH4 GRK2 GRM7 GSDMB GTF3C1 GTF3C4 HDAC9 HIGD2A HMBOX1 HMGA2 HMGN2 HNRNPA1 HOXB2 HOXD9 HSPA4 HSPA5 IGSF8 IL15RA INO80 INPP5K IRF2 IRF9 JUNB KCNQ1 KHSRP KIF1B KIF23 KLHL22 KLHL28 LARP6 LCMT1 LDHB LGALS1 LMO3 LPAR1 LRCH3 LRRC27 LRRC42 LTBR LYPLA2 LYRM2 MAFB MAML1 MAP3K13 MAP7D2 MCCC1 MCM7 MDH1 MEIS2 MESP2 MEST METAP2 MICALL1 MRFAP1 MRPL37 MRPL39 MRPS21 MRPS24 MRPS9 MYBL2 MYO1C NAAA NCAPH2 NCOA7 NDUFS3 NF1 NINL NIPA2 NKX2-1 NMNAT1 NOP14 NOP56 NOP58 NRDC NRF1 NRN1 NSUN4 NTN4 NTRK3 NUMA1 ORMDL1 PA2G4 PALLD PARK7 PBX1 PCDH9 PCGF1 PDCD6 PDCD6IP PDCL3 PDE6D PEBP1 PFN1 PHLDA1 PICK1 PLAAT5 PLD3 PLK1 PPP2R1B PRDX1 PRDX3 PRKACB PRKAG1 PRKCSH PRR13 PRR16 PSMB6 PSME1 PSTK PTBP1 PTK2B PTN PTPN4 PWP1 PXN PYCARD RAB11A RAB1B RALYL RAPGEF6 RBCK1 RBM12 REEP3 REXO2 RHPN1 RNF130 RNF185 RNF220 RPS24 SANBR SCML1 SDF4 SEC24A SEL1L3 SELENOT SGO1 SGSM2 SIRAL2 SKP2 SLC1A6 SLC2A1 SLC41A3 SLC4A2 SLC9A1 SMAD9 SMARCA4 SNX8 SOD1 SON SORBS2 SORT1 SOS1 SPEN SPHK2 SPI1 SSB SSH3 STARD13 STIP1 STK33 STMN1 STX11 TARDBP TBC1D8 TBXA2R TCP1 TGFB1 TGFB2 THBS1 THOP1 THRA THRAP3 TJP2 TK1 TLL1 TMEM115 TMEM201 TNIK TNRC6C TP53 TP53INP2 TRAF2 TRAF3IP3 TRIM31 TRIOBP TRIP12 TTC5 TUBA1A TUBB TULP2 TWNK UBE2D4 UBE2E1 UBOX5 UIMC1 UNG UQCRC2 USP14 USP39 USP48 USPL1 VAC14 VAPA VARS2 VASH2 VAV2 VEGFA VMA22 VPS33B VPS52 VPS53 WAS WDR20 WDR33 WDR89 XAF1 XPO7 ZCWPW1 ZDHHC12 ZDHHC3 ZFP64 ZFYVE27 ZMAT2 ZMAT5 ZNF148 ZNF16 ZNF2 ZNF385A ZNF438 ZNF461 ZNF473 ZNF622 ZNF692 ZRANB3 ZSCAN1 ZYX
Column: Data_Sheet_1.xlsx-Sup_Table_14-Unnamed_29
Caption: al., 2008. Finally, a principle component analysis (PCA) of these data was performed (see **Supplementary Figure 1**)  Click here for additional data file

Genes (13): BCL6B GATA2 HNRNPU ITPK1 JUN KRTAP10-9 NAPB NRF1 PCDH7 RPS24 SHMT1 TCF4 TXNDC5
Column: Data_Sheet_1.xlsx-Sup_Table_14-Keypathwayminer_output_for_permutation_no_6
Caption: al., 2008. Finally, a principle component analysis (PCA) of these data was performed (see **Supplementary Figure 1**)  Click here for additional data file

Genes (130): ACP1 AHDC1 AKAP12 AKAP5 AP1M2 APP ASPSCR1 BCAR1 BCL6B CASZ1 CCDC40 CDCA2 CDK16 CDK6 CDKN2C CEP164 CHCHD3 CHEK1 CISD2 CNTNAP1 CPNE2 CSAD CSNK1G2 CTBP1 DBF4 DHDDS DISP2 DNM1L DNM3 DRAP1 DTL ECD EIF3J EIF4G1 EPM2AIP1 ERC2 ERCC2 EZH2 FBXL7 FBXO15 FBXO17 FGFR2 FRS2 GATA5 GRIP2 GTSE1 HDGF HSP90B1 IL33R KCTD5 KIF2C KIFC1 KLC2 KLHL26 LENG8 LRPPRC LRRC10B MCC MCM2 MDC1 MGAT1 MORN1 MPP3 MTHFSD NACAD NAP1L1 NAPB NASP NFU1 NIPBL NOS1 NRF1 NUSAP1 OAS2 OLFM4 OPA1 OSBPL5 PAPSS2 PCGF3 PCLO PCNT PCYT1B PDCD6 PDE4D PDXK PIKFYVE PRKACB PRX PVR QTGAL RABEP1 RETSAT RFC1 RGS5 RPL3L RPS24 RPS3A RRP15 SEC14L1 SEH1L SENP8 SETD4 SHANK2 SHMT1 SKP1 SLC39A14 SMAP1 SNRNP40 SPG7 SSH1 SUPT4H1 SYNE1 TJP2 TNS1 TRIB2 TXNDC11 TXNDC5 UBA52 UBE3A UNKL UTP4 WDR13 WDR33 WDR48 YWHAQ ZFTRAF1 ZMYM5 ZNF30 ZNF365 ZNHIT2
Column: Data_Sheet_1.xlsx-Sup_Table_14-Unnamed_35
Caption: al., 2008. Finally, a principle component analysis (PCA) of these data was performed (see **Supplementary Figure 1**)  Click here for additional data file

Genes (11): DDA1 HSP90AB1 MYH11 NT5DC1 POR RGS6 RMI1 UBE3A WWC2 XRCC6 YWHAZ
Column: Data_Sheet_1.xlsx-Sup_Table_14-Keypathwayminer_output_for_permutation_no_7
Caption: al., 2008. Finally, a principle component analysis (PCA) of these data was performed (see **Supplementary Figure 1**)  Click here for additional data file

Genes (134): AGPAT1 AGPAT5 AMOT ANKRD13D ARL5A ARSK ASB7 ATXN1 B3GNT4 BAIAP2 BARD1 BCL2L12 BTAF1 BTF3L4 CARD8 CBFB CD5 CDC50A CHAF1A CHIC2 CHM CHMP1B CLASP1 CPD CRBN CREM CRK CSMD2 DCK DDX5 DFFB DMAP1 DNMT3A DPY19L1 DRAM2 DUSP11 EDARADD ELAVL1 EXOC8 FAS FCHO2 FRS2 FSAF1 GABPB1 GOLGA3 HAPSTR1 HDLBP HYLS1 IKZF2 IL1RAP KIF16B LMNA LRRK2 LYPLAL1 MAP2 MAPK10 MBD1 MIB2 MIER1 NAPG NOM1 NPHP3 NR1D1 NRF1 NT5DC1 ODAD1 OSBPL11 PAPPA PAX7 PDCD6 PELI1 PIAS2 PIAS4 POM121 PPFIA1 PPM1D PPP1CB PPP3CA PRDX3 PRKCI RAB18 RBPMS RER1 RGS6 RHOQ RMI1 RNF115 ROCK1 RORC RUBCN RUNX1 SAMTOR SCML1 SH2D1A SH3PXD2A SHPRH SLC36A4 SLC7A1 SMCHD1 SNX14 SPATS1 SPRY1 STARD3NL STAU2 TAF11 TAF1A TAF1B TBK1 TBL1XR1 TBPL1 TIA1 TMED5 TMEM52 TNNT3 TNPO1 TRIM33 TSPAN9 UBE2T UBE2W UBE3A UBN2 UBXN7 URGCP VEZT VSIG10 VSNL1 WASL WDFY1 WDR13 YIPF5 ZBTB41 ZEB2 ZNF175 ZNRF2
Column: Data_Sheet_1.xlsx-Sup_Table_14-Unnamed_41
Caption: al., 2008. Finally, a principle component analysis (PCA) of these data was performed (see **Supplementary Figure 1**)  Click here for additional data file

Genes (11): ALB BACC1 CACNA1I CSF3 DMD EGR1 KATNAL2 LRP2 SH3GLB2 TWIST1 WDR5
Column: Data_Sheet_1.xlsx-Sup_Table_14-Keypathwayminer_output_for_permutation_no_8
Caption: al., 2008. Finally, a principle component analysis (PCA) of these data was performed (see **Supplementary Figure 1**)  Click here for additional data file

Genes (129): AAMP ABLIM2 ACSBG1 ALDH16A1 APP ARFGEF1 ARHGEF10 ARL16 ATXN1 B9D1 BAALC BAIAP2 BANP BBS9 BCKDHA BCL11A BHLHE40 BNIP3 BRME1 C4orf33 CCDC33 CDK10 CDK5R1 CHGA COMMD1 CPSF1 CRHR1 CSNK2A2 CTNNA2 CUL2 CUL4A DMD DMKN DOCK9 DOLPP1 DUSP14 EIF2B2 EIF2S2 ELOVL4 EXOSC2 FEM1A FKBP2 FKBP5 FXYD3 FZR1 GFRA1 GLIS2 GNAO1 GOSR2 GRB10 GSDMB GTPBP4 GTSE1 HELLS HEXIM2 HIVEP3 HNRNPD HOXB7 HOXC6 IGFBP3 IRS2 KCNJ12 KHSRP KIF16B KIF18A LAGE3 LAP3 LRP2 LRRK1 LUC7L2 MAN2A2 MANEA MARCHF10 MBD1 MRPS7 MRRF MSX1 NCAM1 NECAP2 NF2 NMNAT1 NRF1 NSFL1C NTRK3 PAX9 PCGF3 PCLO PCYOX1 PDZD4 PID1 PKD1 POM121 PPIA PTGES3 RAB6B RBM23 RBPMS RFX2 ROPN1L ROR2 SANBR SARM1 SCO2 SEC24A SERINC3 SETBP1 SH3RF2 SMARCAD1 SNAPC1 SNAPC2 SORCS3 SYT6 TBX15 TCP11L1 TDG TNFRSF1B TPM3 TRIP13 TTC1 UBAC2 VDAC2 WIPI2 WNK2 XAF1 YIF1A ZBTB16 ZFAND3 ZNF410 ZRANB3
Column: Data_Sheet_1.xlsx-Sup_Table_14-Unnamed_47
Caption: al., 2008. Finally, a principle component analysis (PCA) of these data was performed (see **Supplementary Figure 1**)  Click here for additional data file

Genes (16): BLZF1 BRPF3 CNTN2 DCLRE1C ELAVL1 GPR180 HDAC1 LGI4 LIPT2 MYT1 NRF1 PDE7B PRKAB2 RGS20 RPS24 VGF
Column: Data_Sheet_1.xlsx-Sup_Table_14-Keypathwayminer_output_for_permutation_no_9
Caption: al., 2008. Finally, a principle component analysis (PCA) of these data was performed (see **Supplementary Figure 1**)  Click here for additional data file

Genes (159): ABLIM2 ADAT1 AFMID AHNAK ANTXR1 AOC3 ATP4A BLCAP BLZF1 BMERB1 BRPF3 BTRC CARD9 CASKIN2 CCDC25 CCDC92 CENPI CENPL CHCHD3 CHORDC1 CISD1 CLDN4 CMYA5 CNTFR CNTN2 CNTNAP2 COL1A1 CORO1C CP CPSF1 CRK CSNK2A2 CTBP2 CTNNBIP1 CTNND1 CYTH2 DAGLB DCBLD2 DDX24 DENND2B DLG3 DLX4 DOCK9 DONSON DUSP11 DUSP19 E2F3 EIF4E3 EIF4EBP2 ELAVL1 ELF2 ELP1 ENKUR EPB41L4B EVI5 EXOC4 F2RL2 FAAP20 FGF1 FKBP14 FOXN3 FOXP2 GARS1 GPR180 H2AZ2 H4C11 H4C13 IFT122 IKZF2 IL6ST IRS1 KDSR KIFC1 KRT18 KRT34 LARP1B LEPR LGI4 LIPF LIPT2 LMAN1 LRATD2 MAN2A2 MAP3K14 MECOM MED9 MORN5 MPHOSPH6 MPRIP MSH5 MYO1B NCOA6 NDUFAF2 NEDD9 NISCH NOTCH4 NRF1 NRIP3 NUP98 PABIR2 PDCD6IP PDE4DIP PDE7B PHACTR4 PLPP3 PPFIBP1 PPM1G PRMT2 PTHLH PTPRU PXDN RAB1B RAPGEF6 RBCK1 RECK RFC1 RFX5 RFXAP RGS20 RHOT1 RIPK3 ROBO2 RPL17 RPS24 RPS6KA5 SDHA SELENOT SHBG SLC26A9 SLC44A2 SMTN SORCS3 SPSB1 SRP9 TAF1A TGFBI THRA TMEM14A TRIM39 TSEN54 TTLL5 UBE2D4 UBXN7 UIMC1 UPF2 UST VAC14 VGF VTA1 WDR13 WDR33 XKR6 ZBED4 ZBTB46 ZC3H18 ZNF331 ZNF362 ZNF623 ZWINT
Column: Data_Sheet_1.xlsx-Sup_Table_14-Unnamed_53
Caption: al., 2008. Finally, a principle component analysis (PCA) of these data was performed (see **Supplementary Figure 1**)  Click here for additional data file

Genes (15): CCDC71 DCBLD2 DHX15 EED ELAVL1 GATAD2B LEPR MSH5 NRF1 PAX7 PRRT3 SETD1B SPRED2 TUBB WDR5
Column: Data_Sheet_1.xlsx-Sup_Table_14-Keypathwayminer_output_for_permutation_no_10
Caption: al., 2008. Finally, a principle component analysis (PCA) of these data was performed (see **Supplementary Figure 1**)  Click here for additional data file

Genes (218): ABCG1 ACVR2B AFF4 AGPAT5 AGTRAP AHSA1 AKAP9 AMD1 ANO6 ANXA4 AP4S1 APBB2 ARF1 ARHGEF10 ARPC1B ATP1A2 AUP1 BTBD7 C1orf94 C2orf15 C5orf22 CACHD1 CANX CASP8 CBLB CCNG2 CCNO CCR4 CD47 CDC42BPG CDH1 CLASP2 CNST COPS7B CPNE3 CREB5 CXCL12 DCAF1 DCBLD2 DHDDS DHX15 DIAPH3 DLX4 DPYSL3 DVL3 EID1 EIF3F EIF4G2 ELAVL1 EPPK1 FAM133B FANCD2 FBXO34 FOXN3 FSCN1 GALNT4 GANAB GATAD2B GNPAT GP2 GRAMD2B GTF2E2 HERC4 HNRNPA2B1 HSP90AA1 HSPA2 HSPA8 HTR2A INTS7 IWS1 KHDRBS2 LEPR LPCAT1 LRRC10B LYSMD1 MAGIX MAP1S MAP2K1 MAPK13 MAPK8 MAPKAP1 MAPRE2 MARCHF10 MAT2B MBD1 MBNL2 MCL1 MCM10 MCM4 MGAT1 MICAL1 MKI67 MMADHC MSH5 MTHFD1L MTUS2 NCOA5 NDFIP2 NF1 NFIB NFU1 NOP56 NRBP1 NRF1 NTRK2 NUMA1 NUTF2 OAZ2 OPRM1 OXA1L PAPOLA PHF21A PIP5K1C PLCE1 PLEKHB2 PMP22 PPAN-P2RY11 PPARD PPP2R1B PPP2R2C PPP2R5C PRDX3 PRKAG1 PRKCB PRPSAP2 PRRT3 PSMA7 PSMB1 PSMB2 PSMD11 PSMD13 PTP4A3 PTPRF PTPRK PXN PYM1 QRSL1 RAB21 RAC1 RBM4B RFXANK RIPK3 RIT1 RNF130 RNPS1 RO60 RPN1 RPS24 SAXO5 SBDS SDHB SERINC3 SETD1B SH2D4A SH3RF3 SIM2 SIN3B SLC2A3 SLC36A4 SMS SNX16 SON SPPL2B SPRED2 SSB STK25 TACC1 TAF1B TANK TARDBP TCF4 TEAD2 TECR TEDC1 TERF1 TFPI TGIF2 TIRAP TM7SF3 TM9SF2 TMBIM6 TNFRSF1B TNIP3 TNPO1 TPM3 TRIM45 TSSK3 TSSK6 TTK TUBA1A TUBA1C TUBB TULP2 UBE2H UBE2J2 UBOX5 UCP2 URM1 UTP23 VAPA VDAC1 VDAC2 VDAC3 VEZF1 VGLL4 WDR82 WRAP53 WRNIP1 WT1 YIPF5 YWHAQ ZC3H13 ZC3H7B ZDHHC3 ZEB2 ZFP64 ZNF771 ZW10
Column: Data_Sheet_1.xlsx-Sup_Table_14-Unnamed_59
Caption: al., 2008. Finally, a principle component analysis (PCA) of these data was performed (see **Supplementary Figure 1**)  Click here for additional data file

Paper: PMC7160301 (part 3 of 3)
